Paper: PMC8110583 (part 1 of 7)
Source: Rummagene, which extracts columns of genes from supplementary tables. Genes are given as human symbols even where the study used another organism, and not in the table's order.

Column: 41467_2021_22648_MOESM6_ESM.xlsx-Cancer-hgnc_symbol
Caption: To test whether the BCL2 interactome was enriched for known cancer driver genes in G**4**  Supplementary Data 4
Genes (258): ACO1, ACVR1B, ACVR2B, ADNP, AJUBA, AKT1, ALK, ALKBH6, ALPK2, ANK3, APC, APOL2, ARHGAP35, ARID1A, ARID2, ARID5B, ASXL1, ASXL2, ATM, ATP5F1B, AXIN2, AZGP1, B2M, BABAM2, BAP1, BCLAF1, BCOR, BHMT2, BRAF, BRCA1, C3orf70, CAP2, CARD11, CASP8, CBFB, CCDC120, CCDC6, CCND1, CD1D, CD70, CD79B, CDC27, CDH1, CDK12, CDK4, CDKN1A, CDKN1B, CDKN2A, CEBPA, CEP76, CHD4, CHD8, CIMIP2A, CNBD1, CNKSR1, COL5A1, COL5A3, CREBBP, CTCF, CTNNB1, CUL4B, CUX1, DDX3X, DDX5, DIAPH1, DIS3, DNAH12, DNER, DNMT3A, EGFR, EIF2S2, ELF3, ELOC, EP300, EPHA2, ERBB2, ERBB3, ERCC2, EZH1, EZH2, EZR, FAT1, FBXW7, FGFBP1, FGFR2, FGFR3, FLG, FLT3, FOXA1, FOXQ1, FRMD7, GATA3, GNA13, GNB1, GNPTAB, GOT1, GPS2, GUSB, H1-4, H3C2, H4C5, HLA-A, HLA-B, HRAS, HSP90AB1, IDH1, IDH2, IL7R, ING1, INPPL1, INTS12, IPO7, IRF4, IRF6, ITGB7, ITPKB, KDM5C, KDM6A, KEAP1, KEL, KIT, KLHL8, KMT2A, KMT2C, KRAS, LCTL, MAP2K1, MAP2K4, MAP3K1, MAP4K3, MBD1, MED12, MED23, MET, MGA, MICAL2, MORC4, MPO, MTOR, MUC17, MXRA5, MYB, MYCN, MYD88, MYOCD, NBPF1, NCOR1, NF1, NFE2L2, NOTCH1, NPM1, NRAS, NSD1, NTN4, NUP210L, ODAM, OMA1, OR4A16, OR52N1, OTUD7A, PBRM1, PCBP1, PDAP1, PDCD2L, PDSS2, PHF6, PIK3CA, PIK3R1, PLCG2, POLE, POU2AF1, POU2F2, PPM1D, PPP2R1A, PPP6C, PRDM1, PTEN, PTPN11, QKI, RAB40A, RAC1, RAD21, RASA1, RB1, RBM10, RHEB, RHOA, RIT1, RPL5, RPS15, RPS2, RSBN1L, RUNX1, RXRA, SACS, SELP, SEPTIN12, SERPINB13, SETD2, SETDB1, SF3B1, SGK1, SIRT4, SLC1A3, SLC26A3, SLC44A3, SLC4A5, SMAD2, SMAD4, SMARCA4, SMARCB1, SMC1A, SMC3, SNX25, SOS1, SOX17, SPEN, SPOP, SRSF2, STAG2, STK11, STX2, TAP1, TBC1D12, TBL1XR1, TBX3, TCF7L2, TCP11L2, TDRD10, TENT4B, TENT5C, TET2, TGFBR2, TIMM17A, TNF, TNFRSF14, TP53, TP53BP1, TPX2, TRAF3, TRIM23, TSC1, TTLL9, TXNDC8, U2AF1, VHL, WASF3, WHR1, WT1, XIRP2, XPO1, ZFHX3, ZNF180, ZNF471, ZNF483, ZNF620, ZNF750, ZRANB3

Column: 41467_2021_22648_MOESM6_ESM.xlsx-Neuropsychiatric_Disorders-hgnc_symbol
Caption: To test whether the BCL2 interactome was enriched for known cancer driver genes in G**4**  Supplementary Data 4
Genes (547): ABCB9, ACD, ACKR5, ACP6, ACTR5, ADAM33, ADAMTSL3, ADISSP, ADNP, AKT3, ALDOA, AMBRA1, ANK2, ANKK1, ANKRD11, ANKRD44, ANKRD63, ANP32E, AP2S1, APH1A, ARHGAP1, ARHGAP32, ARID1B, ARL17B, ARL3, ARL6IP4, AS3MT, ASAP1, ASH1L, ASPHD1, ASXL3, ATG13, ATP2A2, ATP5MK, ATPAF2, ATRN, ATXN1, ATXN7, BAG5, BCL11A, BCL11B, BCL2L12, BCL9, BOLL, BORCS7, BRINP2, BTBD18, C11orf87, C12orf42, C16orf86, C1orf54, C2orf69, C3orf49, C8orf74, CA14, CACNA1C, CACNA1E, CACNA1I, CACNA2D3, CACNB2, CALHM1, CALHM2, CARMIL2, CASP8, CATSPERT, CCDC39, CCDC9B, CD14, CD34, CD46, CDC23, CDC25C, CDIPT, CDK2AP1, CELF4, CENPM, CENPT, CFAP73, CHADL, CHD2, CHD8, CHRM4, CHRNA3, CHRNA5, CHRNB4, CIART, CILP2, CKAP5, CKB, CLCN3, CLP1, CLU, CNKSR2, CNNM2, CNOT1, CNTN4, COA8, COL4A1, COQ10B, CORO1A, COXFA4L2, CR1L, CREB3L1, CREBBP, CRHR1, CSMD1, CTCF, CTNNA1, CTNNB1, CTNND1, CTRL, CUL3, CYP17A1, CYP26B1, CYP2D6, DDX28, DDX54, DEAF1, DGKI, DGKZ, DIP2A, DISP2, DNAJC19, DND1, DNMT3A, DOC2A, DPEP2, DPEP3, DPP4, DPYD, DPYSL2, DRC10, DRC3, DRD2, DRG2, DSCAM, DUS2, DYNC1H1, DYRK1A, EDC4, EFHD1, EGR1, EGR2, EHBP1, EIF3G, ELAPOR2, ELAVL3, ENKD1, EP300, EPC2, EPHX2, ESAM, ESRP2, ETF1, EXOC6B, F2, FAM53C, FANCL, FCGRT, FES, FGF12, FIMP1, FLACC1, FMNL1, FOXP1, FOXP2, FTCDNL1, FURIN, FUT9, FXR1, GABRB2, GABRB3, GALNT1, GALNT10, GATAD2A, GDPD3, GFAP, GFOD2, GFRA3, GFRA4, GID4, GIGYF1, GIGYF2, GJA5, GLT8D1, GNAI1, GNL3, GOLGA6L4, GPM6A, GPX5, GPX6, GRAMD1B, GRIA2, GRIN2A, GRIN2B, GRM3, GSDME, HAPLN4, HARBI1, HARS1, HARS2, HCN1, HDDC3, HDLBP, HECTD4, HEXIM2, HIRIP3, HPF1, HSPA12B, HSPA9, HSPD1, HSPE1, HSPE1-MOB4, HYKK, IGSF9B, IK, IL20RB, IMMP2L, INA, INO80E, IREB2, IRF2BPL, IRF3, ITIH1, ITIH3, ITIH4, KANSL1, KCNB1, KCNJ13, KCNJ5, KCNMA1, KCNN2, KCNQ3, KCTD13, KDM3B, KDM4A, KDM5B, KDM6B, KIAA0232, KLC1, KMT2C, KMT2E, KMT5A, KMT5B, L3MBTL2, LCAT, LDB1, LHFPL3, LRP1, LRRC37A, LRRC4C, MAD1L1, MAN2A1, MAN2A2, MAP1A, MAPK3, MAPT, MARK3, MARS2, MAU2, MBD5, MDK, MED13L, MED19, MFAP3, MKX, MMP16, MOB4, MORN1, MPHOSPH9, MRPS21, MSANTD2, MSL2, MTRFR, MUSTN1, MYO15A, MYO1A, MYT1L, NAB2, NACC1, NAGA, NCAN, NCK1, NCOA1, NDUFA13, NDUFA2, NDUFA6, NEDD4L, NEK1, NEK4, NEMP1, NFATC3, NFIA, NGEF, NISCH, NKX2-4, NLGN4X, NMB, NOSIP, NR3C2, NRGN, NRN1L, NRXN1, NSD1, NT5C2, NT5DC2, NTM, NUP155, NUTF2, NXPH4, OGFOD2, OSBPL3, OTUD7B, PAK6, PANK4, PARD6A, PAX5, PBRM1, PBX4, PCCB, PCDH9, PCDHA1, PCDHA10, PCDHA11, PCDHA12, PCDHA13, PCDHA2, PCDHA3, PCDHA4, PCDHA5, PCDHA6, PCDHA7, PCDHA8, PCDHA9, PCGF6, PDCD11, PEX10, PGBD1, PHETA2, PHF12, PHF2, PHF21A, PHGR1, PITPNM2, PJA1, PLA2G15, PLCB2, PLCH2, PLCL1, PLEKHO1, PLXNA4, POGZ, PPP1R13B, PPP1R16B, PPP1R9B, PPP2R3A, PPP2R5D, PPP4C, PPP5C, PRKD1, PRMT1, PRMT7, PRR12, PRRG2, PRSS35, PSKH1, PSMA4, PSMB10, PSMD6, PTEN, PTGIS, PTK7, PTN, PTPRF, PUS7, R3HDM2, RAI1, RANBP10, RANGAP1, RBX1, RCN3, REEP2, REEP3, RER1, RERE, RFTN2, RFX3, RGS6, RILPL1, RILPL2, RIMS1, RITA1, RORB, RP1L1, RPEL1, RPS19BP1, RRAS, RSU1, RUNX1, SATB1, SATB2, SBNO1, SCAF1, SCAND3, SCARA3, SCN1A, SCN2A, SDCCAG8, SELENOH, SERPINA1, SERPINA11, SERPING1, SETD5, SEZ6L2, SF3B1, SFMBT1, SGSM2, SHANK2, SHANK3, SHISA8, SHMT2, SIAE, SIGLEC1, SIN3A, SKI, SLC12A4, SLC32A1, SLC35G2, SLC38A7, SLC39A8, SLC45A1, SLC4A10, SLC6A1, SLC7A6, SLC7A6OS, SMARCC2, SMDT1, SMG6, SMIM15, SNAP91, SNORC, SNRNP35, SNX19, SNX7, SOX7, SPA17, SPAST, SPATA31D1, SPATA32, SPCS1, SPPL2C, SREBF1, SREBF2, SRPK2, SRPRA, SRR, ST3GAL3, STAB1, STAC3, STAG1, STAT6, STIMATE, STIMATE-MUSTN1, STRADB, STXBP1, SUFU, SUGP1, SYNGAP1, TAC3, TAF5, TAOK1, TAOK2, TBC1D5, TBL1XR1, TBPL1, TBR1, TBX6, TCF20, TCF21, TCF4, TCF7L2, TEK, THAP11, THOC7, TLCD3B, TLK2, TM6SF2, TM9SF4, TMCO6, TMEM219, TMTC1, TMX2, TNFRSF13C, TOM1L2, TP53AIP1, TPCN1, TRAF7, TRAK2, TRANK1, TRIM23, TRIM8, TRIP12, TRMT61A, TSNARE1, TSNAXIP1, TSR1, TSSK6, TYW5, UBR1, UNC45A, UQCC5, VEZF1, VPS45, VRK2, VSIG2, WAC, WBP1L, WBP2NL, WDR55, WDR73, XKR6, XPNPEP3, XRCC3, XRN2, YJEFN3, YPEL3, YPEL4, ZBTB39, ZC3H7B, ZDHHC5, ZFYVE21, ZKSCAN3, ZMAT2, ZMYND8, ZNF345, ZNF408, ZNF420, ZNF536, ZNF568, ZNF790, ZNF804A, ZNF829, ZSCAN12, ZSCAN2, ZSCAN23, ZSCAN31, ZSWIM6

Column: 41467_2021_22648_MOESM6_ESM.xlsx-ALS-hgnc_symbol
Caption: To test whether the BCL2 interactome was enriched for known cancer driver genes in G**4**  Supplementary Data 4
Genes (52): ALS2, ANG, ARHGEF28, ATXN2, C19orf12, C9orf72, CFAP410, CHCHD10, CHMP2B, CHRNA4, CHRNB4, DAO, DCTN1, EPHA4, ERBB4, ERLIN2, EWSR1, FIG4, FUS, GLE1, GRN, HNRNPA1, HNRNPA2B1, KCNN1, MATR3, NEFH, OPTN, PFN1, PNPLA6, PON1, PON2, PON3, PRKAR1B, PRPH, SETX, SIGMAR1, SMN1, SMN2, SOD1, SPG11, SQSTM1, SS18L1, TAF15, TARDBP, TBK1, TMEM106B, TREM2, TUBA4A, UBQLN2, VAPB, VCP, ZNF512B

Column: 41467_2021_22648_MOESM4_ESM.xlsx-BCL2vsIgG_A375-gene
Caption: in a human-induced pluripotent stem cell (iPSC)-derived neuronal cell line (glutamatergic patterned induced neurons [GPiNs]**2**)  Supplementary Data 2
Genes (505): AARS1, ABCF1, ACAT1, ACTA1, ACTB, ACTBL2, ACTN4, ADIRF, AGR2, AGTPBP1, AHCY, AHNAK, AKAP8, ALDH18A1, ALDOA, ALYREF, ANXA1, ANXA2, APC2, APPL1, APRT, ARF3, ARGLU1, ARHGDIA, ATAD3A, ATAD3B, ATIC, ATP1A1, ATP1A2, ATP5F1A, ATP5F1B, ATP5F1C, ATP5PB, ATP5PO, ATXN2, ATXN2L, BANF1, BASP1, BAX, BBC3, BCL2, BCLAF1, C11orf98, C1QBP, C1orf35, CALR, CAMKV, CAPRIN1, CAPZA1, CAPZB, CASC3, CAVIN1, CCT2, CCT3, CCT4, CCT5, CCT6A, CCT8, CDV3, CFL1, CGNL1, CIRBP, CKAP4, CLIC1, CLTC, COL11A1, CORO1B, CRIP2, CRMP1, CRYAB, CSE1L, CSPG4, CT45A6, CTNND1, CTSD, DBN1, DCX, DDX1, DDX17, DDX21, DDX3X, DDX41, DDX5, DDX6, DECR1, DHX15, DHX30, DHX9, DPYSL2, DPYSL3, DYNLL1, ECH1, EDIL3, EEF1A1, EEF1A2, EEF1B2, EEF1D, EEF1G, EEF2, EFHD2, EIF2S1, EIF2S3, EIF3I, EIF4A1, EIF4A3, EIF4G1, EIF5A, EIF6, ELAVL1, ELAVL3, ELAVL4, EMD, ENO1, EPB41, EPB41L3, EPB41L5, EPRS1, ETFA, EWSR1, FAM120A, FAM120C, FARP1, FASN, FAU, FKBP4, FLII, FLNA, FMR1, FTSJ3, FUBP1, FUBP3, FUS, FXR1, FXR2, G3BP1, G3BP2, GANAB, GAP43, GAPDH, GDI1, GJA1, GLUD1, GNL3, GRN, GSTP1, H1-0, H1-10, H1-3, H1-5, H2AC20, H2AZ2, H2BC21, H3-3A, H4C1, HADHA, HADHB, HDGF, HELZ, HMGA1, HMGA2, HMGB1, HNRNPA0, HNRNPA1, HNRNPA2B1, HNRNPA3, HNRNPC, HNRNPD, HNRNPDL, HNRNPF, HNRNPH1, HNRNPH3, HNRNPK, HNRNPL, HNRNPM, HNRNPR, HNRNPU, HNRNPUL1, HSD17B10, HSP90AA1, HSP90AB1, HSP90B1, HSPA1B, HSPA4, HSPA5, HSPA8, HSPA9, HSPB1, HSPD1, IDH1, IDH2, IFI16, IGF2BP1, IGF2BP2, IGF2BP3, ILF2, ILF3, IMMT, IMPDH2, INA, JPT1, JUP, KHDRBS1, KHSRP, KPNA2, KPNB1, KTN1, LARP1, LASP1, LDHA, LDHB, LLPH, LMNA, LRPPRC, LRRC59, LRRFIP2, LSM12, LUC7L, LUC7L2, LUZP1, LYAR, MAGEA4, MAGED2, MAP1B, MAP2, MAP4, MAP6, MAP7, MAPRE1, MARCKS, MARCKSL1, MATR3, MCRIP1, MCRIP2, MDH2, MGP, MOV10, MPRIP, MTAP, MTDH, MTHFD1, MTPN, MYH10, MYH14, MYH9, MYL12B, MYL6, MYL6B, MYL9, MYO18A, MYO1C, MYO1D, NACC1, NAP1L1, NASP, NAT10, NCBP1, NEFL, NEFM, NES, NHERF1, NKAP, NKAPD1, NME2, NOL12, NONO, NOP16, NPM1, NUCLEOLIN, NUFIP2, P4HB, PA2G4, PABPC1, PABPC4, PABPN1, PAGE5, PAIP1, PAK2, PARK7, PARP1, PAWR, PCBP1, PCBP2, PDHB, PDIA3, PDIA4, PDIA6, PDLIM7, PFKP, PFN1, PFN2, PGAM5, PGK1, PHB1, PHB2, PHF6, PHGDH, PIP4K2C, PKM, PLCD3, POLDIP3, PPA1, PPIA, PPM1G, PPP1R12A, PPP1R18, PPP1R9B, PRDX1, PRDX2, PRDX6, PRKCSH, PRP4K, PRPF19, PRPH, PRRC2A, PRRC2C, PRSS1, PSMC5, PSMC6, PTBP1, PUF60, PUM1, PURA, PYGB, RAB1B, RAB7A, RACK1, RAD23B, RAI14, RAN, RBBP6, RBM10, RBM14, RBM39, RBMS1, RBMX, RCC2, RP9, RPL10, RPL10A, RPL11, RPL12, RPL13, RPL13A, RPL14, RPL15, RPL17, RPL18, RPL18A, RPL19, RPL21, RPL22, RPL22L1, RPL23, RPL23A, RPL24, RPL26, RPL27, RPL27A, RPL28, RPL3, RPL31, RPL32, RPL35, RPL35A, RPL36, RPL38, RPL4, RPL5, RPL6, RPL7, RPL7A, RPL8, RPL9, RPLP0, RPLP1, RPLP2, RPN2, RPS10, RPS11, RPS13, RPS14, RPS15, RPS15A, RPS16, RPS17, RPS18, RPS19, RPS2, RPS20, RPS23, RPS24, RPS25, RPS26, RPS27, RPS28, RPS3, RPS3A, RPS4X, RPS5, RPS6, RPS7, RPS8, RPS9, RPSA, RRBP1, RTCB, RTN4, RTRAF, RUVBL1, S100A6, SEPTIN2, SEPTIN7, SERBP1, SERPINH1, SET, SF3B1, SF3B2, SF3B3, SFPQ, SLC25A6, SLIRP, SLX9, SNCG, SNRPA, SON, SPECC1L, SPTAN1, SPTBN1, SQOR, SRGAP1, SRP14, SRRM1, SRRM2, SRSF1, SRSF11, SRSF3, SRSF7, STAU1, STAU2, STIP1, STRAP, SVIL, SYNCRIP, TAF15, TAF2, TAGLN2, TBCA, TCOF1, TCP1, TFAM, TFG, TFRC, THRAP3, TJP1, TKT, TLN1, TMOD3, TMPO, TMSB10, TMSB4X, TNRC6B, TOP1, TOP2B, TPI1, TPM1, TPM4, TRA2B, TRIM21, TRIM28, TRPS1, TSLIG3A, TSR1, TUBA1A, TUBB, TUBB2B, TUBB3, TUBB4A, TUBB4B, TUFM, UACA, UBA1, UBA52, UBAP2L, UBE2NL, UBTF, UCHL1, UPF1, UQCRC2, USP10, VCL, VCP, WARS1, WDR11, XRCC5, XRCC6, YBX1, YBX3, YTHDF1, YTHDF2, YWHAB, YWHAE, YWHAH, YWHAZ, ZCCHC17, ZNF593

Column: 41467_2021_22648_MOESM4_ESM.xlsx-BCL2vsIgG_G401-gene
Caption: in a human-induced pluripotent stem cell (iPSC)-derived neuronal cell line (glutamatergic patterned induced neurons [GPiNs]**2**)  Supplementary Data 2
Genes (503): AARS1, ABCF1, ACAT1, ACTA1, ACTB, ACTBL2, ACTN1, ACTN4, AGTPBP1, AHCY, AHNAK, AKAP8, ALDH18A1, ALDOA, ALYREF, ANXA1, ANXA2, APC2, APEX1, APPL1, APRT, ARF3, ARGLU1, ARHGDIA, ATAD3A, ATAD3B, ATIC, ATP1A1, ATP1A2, ATP5F1A, ATP5F1B, ATP5F1C, ATP5PB, ATP5PO, ATXN2, ATXN2L, BANF1, BASP1, BAX, BBC3, BCL2, BCLAF1, C11orf98, C1QBP, C1orf35, CALR, CAMKV, CAPRIN1, CAPZA1, CAPZB, CASC3, CAVIN1, CCT2, CCT3, CCT4, CCT5, CCT6A, CCT7, CCT8, CDV3, CFL1, CGN, CGNL1, CIRBP, CKAP4, CKB, CLIC1, CLTC, COL11A1, CORO1B, CRIP2, CRYAB, CSE1L, CT45A6, CTNND1, CTSD, DARS1, DBN1, DCX, DDX1, DDX17, DDX21, DDX3X, DDX41, DDX5, DDX6, DECR1, DHX15, DHX30, DHX9, DPYSL2, DPYSL3, ECH1, EEF1A1, EEF1A2, EEF1B2, EEF1D, EEF1G, EEF2, EFHD2, EIF2S1, EIF2S3, EIF4A1, EIF4A3, EIF4G1, EIF5A, EIF6, ELAVL1, ELAVL3, ELAVL4, ENO1, EPB41, EPB41L3, EPB41L5, EPRS1, ETFA, EWSR1, FAM120A, FARP1, FASN, FAU, FKBP4, FLII, FLNA, FMR1, FTSJ3, FUBP1, FUBP3, FUS, FXR1, FXR2, G3BP1, G3BP2, GANAB, GAP43, GAPDH, GDI1, GJA1, GLUD1, GMPS, GNL3, GRN, GSTP1, H1-0, H1-10, H1-3, H1-5, H2AC20, H2BC21, H3-3A, H4C1, HADHA, HADHB, HDGF, HELZ, HEXB, HMGA1, HMGA2, HMGB1, HNRNPA0, HNRNPA1, HNRNPA2B1, HNRNPA3, HNRNPC, HNRNPD, HNRNPDL, HNRNPF, HNRNPH1, HNRNPH3, HNRNPK, HNRNPL, HNRNPM, HNRNPR, HNRNPU, HNRNPUL1, HSD17B10, HSP90AA1, HSP90AB1, HSP90B1, HSPA1B, HSPA4, HSPA5, HSPA8, HSPA9, HSPB1, HSPD1, IDH1, IDH2, IGF2BP1, IGF2BP2, IGF2BP3, IGFBP5, ILF2, ILF3, IMMT, IMPDH2, INA, JPT1, JUP, KHDRBS1, KHSRP, KPNA2, KPNB1, KTN1, LARP1, LASP1, LDHA, LDHB, LIN28A, LLPH, LMNA, LRPPRC, LRRC59, LRRFIP2, LSM12, LUC7L, LUC7L2, LUZP1, LYAR, MAGEA4, MAP1B, MAP2, MAP4, MAP6, MAP7, MARCKS, MARCKSL1, MATR3, MCRIP1, MCRIP2, MDH2, MGP, MOV10, MPRIP, MTDH, MTHFD1, MTPN, MYH10, MYH14, MYH9, MYL12B, MYL6, MYL6B, MYL9, MYO18A, MYO1C, MYO1D, NACC1, NAP1L1, NAP1L4, NASP, NAT10, NCBP1, NEFL, NEFM, NES, NHERF1, NKAP, NKAPD1, NME2, NOL12, NONO, NOP16, NPM1, NUCLEOLIN, NUFIP2, P4HB, PA2G4, PABPC1, PABPC4, PABPN1, PAIP1, PAK2, PARK7, PARP1, PAWR, PCBP1, PCBP2, PDHB, PDIA3, PDIA4, PDIA6, PDLIM7, PFN1, PFN2, PGAM5, PGK1, PHB1, PHB2, PHF6, PHGDH, PKM, PLCD3, PLIN3, POLDIP3, PPA1, PPIA, PPP1R12A, PPP1R18, PPP1R9B, PRDX1, PRDX2, PRKCSH, PRP4K, PRPF19, PRPH, PRRC2A, PRRC2C, PRSS1, PSMC5, PSMC6, PSPC1, PTBP1, PUF60, PURA, PYGB, RAB14, RAB1B, RAB7A, RACK1, RAD23B, RAI14, RAN, RBBP6, RBM10, RBM14, RBM39, RBMS1, RBMX, RCC2, RP9, RPL10, RPL10A, RPL11, RPL12, RPL13, RPL13A, RPL14, RPL15, RPL17, RPL18, RPL18A, RPL19, RPL21, RPL22, RPL22L1, RPL23, RPL23A, RPL24, RPL26, RPL27, RPL27A, RPL28, RPL3, RPL31, RPL32, RPL35, RPL35A, RPL36, RPL38, RPL4, RPL5, RPL6, RPL7, RPL7A, RPL8, RPL9, RPLP0, RPLP1, RPLP2, RPN2, RPS10, RPS11, RPS13, RPS14, RPS15, RPS15A, RPS16, RPS17, RPS18, RPS19, RPS2, RPS20, RPS23, RPS24, RPS25, RPS26, RPS27, RPS28, RPS3, RPS3A, RPS4X, RPS5, RPS6, RPS7, RPS8, RPS9, RPSA, RRBP1, RTCB, RTN4, RTRAF, S100A6, SEPTIN2, SEPTIN7, SERBP1, SERPINH1, SET, SF3B1, SF3B2, SF3B3, SFPQ, SLC25A6, SLIRP, SLX9, SNCA, SNCG, SNRPA, SON, SORBS2, SPECC1L, SPTAN1, SPTBN1, SQOR, SRGAP1, SRP14, SRRM1, SRRM2, SRRT, SRSF1, SRSF11, SRSF3, SRSF7, SRSF9, STAU1, STAU2, STIP1, STRAP, SVIL, SYNCRIP, TAF15, TAF2, TAGLN2, TBCA, TCOF1, TCP1, TFAM, TFG, TFRC, THRAP3, TJP1, TKT, TLN1, TMOD3, TMPO, TMSB10, TMSB4X, TNRC6B, TOP1, TOP2B, TPI1, TPM1, TPM4, TRA2B, TRIM21, TRIM28, TRPS1, TSLIG3A, TSR1, TUBA1A, TUBA4B, TUBB, TUBB2B, TUBB3, TUBB4A, TUBB4B, TUFM, UACA, UBA1, UBA52, UBAP2L, UBE2NL, UBTF, UCHL1, UPF1, UQCRC1, UQCRC2, USP10, VCL, VCP, WDR11, XRCC5, XRCC6, YBX1, YBX3, YTHDF1, YTHDF2, YWHAB, YWHAE, YWHAH, YWHAZ, ZCCHC17, ZNF593

Column: 41467_2021_22648_MOESM4_ESM.xlsx-BCL2vsIgG_GPiN-gene
Caption: in a human-induced pluripotent stem cell (iPSC)-derived neuronal cell line (glutamatergic patterned induced neurons [GPiNs]**2**)  Supplementary Data 2
Genes (442): ACAT1, ACTA1, ACTB, ACTBL2, ACTN1, ACTN4, ADIRF, AGTPBP1, AHNAK, ALDH18A1, ALDOA, ALYREF, ANXA1, ANXA2, APC2, APPL1, ARF3, ARGLU1, ARHGDIA, ATAD3B, ATIC, ATP1A1, ATP1A2, ATP5F1A, ATP5F1B, ATP5F1C, ATP5PB, ATP5PO, ATXN2, ATXN2L, BANF1, BASP1, BBC3, BCL2, BCLAF1, C1QBP, C1orf35, CALR, CAMKV, CAPRIN1, CAPZA1, CAPZB, CASC3, CCT2, CCT3, CCT4, CCT5, CCT6A, CCT8, CENPV, CFL1, CGN, CGNL1, CIRBP, CKAP4, CKB, CLTC, COL11A1, CRIP2, CRMP1, CRYAB, CSE1L, CT45A6, CTNNA1, CTNND1, CTSD, DBN1, DCX, DDX1, DDX17, DDX21, DDX3X, DDX41, DDX5, DDX56, DDX6, DECR1, DHX30, DHX9, DPYSL2, DPYSL3, DYNLL1, ECH1, EDIL3, EEF1A1, EEF1A2, EEF1B2, EEF1D, EEF2, EIF2S1, EIF2S3, EIF4A1, EIF4A3, EIF4G1, EIF5A, EIF6, ELAVL1, ELAVL3, ELAVL4, ENO1, EPB41, EPB41L3, EPB41L5, EPRS1, ETFA, EWSR1, FAM120A, FARP1, FASN, FAU, FKBP4, FLII, FLNA, FTSJ3, FUBP3, FUS, FXR1, FXR2, G3BP1, G3BP2, GAP43, GAPDH, GDI1, GNL3, GRN, GSTP1, H1-0, H1-10, H1-3, H1-5, H2AC20, H2AZ2, H2BC21, H3-3A, H4C1, HADHA, HDGF, HELZ, HMGB1, HNRNPA0, HNRNPA1, HNRNPA2B1, HNRNPA3, HNRNPC, HNRNPD, HNRNPDL, HNRNPF, HNRNPH1, HNRNPH3, HNRNPK, HNRNPL, HNRNPM, HNRNPU, HNRNPUL1, HSD17B10, HSP90AA1, HSP90AB1, HSP90B1, HSPA1B, HSPA4, HSPA5, HSPA8, HSPA9, HSPB1, HSPD1, HYOU1, IDH1, IDH2, IGF2BP1, IGF2BP2, IGF2BP3, IGFBP5, ILF2, ILF3, IMMT, IMPDH2, INA, JPT1, KHSRP, KPNB1, LARP1, LASP1, LDHA, LDHB, LLPH, LMNA, LRRC59, LRRFIP2, LSM12, LUC7L, LUC7L2, LUZP1, MAGEA4, MAGED2, MAP1B, MAP2, MAP4, MAP6, MAP7, MARCKS, MARCKSL1, MATR3, MCRIP1, MCRIP2, MDH2, MGP, MOV10, MPRIP, MRPL9, MTDH, MTPN, MYH10, MYH14, MYH9, MYL12B, MYL6, MYO18A, MYO1C, MYO1D, NACC1, NAP1L1, NAP1L4, NASP, NAT10, NEFL, NEFM, NES, NKAP, NKAPD1, NME2, NOL12, NONO, NOP16, NPM1, NUCLEOLIN, NUFIP2, P4HB, PA2G4, PABPC1, PABPC4, PAIP1, PAK2, PARK7, PAWR, PCBP1, PCBP2, PDIA3, PDIA4, PFN1, PFN2, PGAM5, PHB1, PHB2, PHF6, PKM, PLCD3, PLIN3, POLDIP3, PPIA, PPP1R12A, PPP1R18, PPP1R9B, PRDX1, PRDX2, PRKCSH, PRP4K, PRPH, PRRC2A, PRRC2C, PRSS1, PSMC5, PSPC1, PTBP1, PUF60, PYGB, RAB14, RAB1B, RAB7A, RACK1, RAD23B, RAN, RBBP6, RBM10, RBM14, RBM39, RBMS1, RBMX, RCC2, RP9, RPL10, RPL10A, RPL11, RPL12, RPL13, RPL15, RPL17, RPL18, RPL19, RPL21, RPL22, RPL22L1, RPL23, RPL23A, RPL24, RPL26, RPL27A, RPL28, RPL3, RPL31, RPL35, RPL35A, RPL36, RPL38, RPL4, RPL5, RPL6, RPL7, RPL7A, RPL8, RPL9, RPLP0, RPLP2, RPN2, RPS10, RPS11, RPS13, RPS14, RPS15, RPS15A, RPS16, RPS17, RPS18, RPS19, RPS2, RPS20, RPS23, RPS24, RPS25, RPS26, RPS28, RPS3, RPS3A, RPS4X, RPS5, RPS6, RPS7, RPS8, RPS9, RPSA, RRBP1, RTCB, RTN4, RTRAF, S100A6, SEPTIN7, SERBP1, SERPINH1, SET, SF3B3, SFPQ, SLC25A6, SLIRP, SLX9, SNCG, SNRPA, SON, SPECC1L, SPTAN1, SPTBN1, SQOR, SRGAP1, SRP14, SRRM1, SRRM2, SRSF1, SRSF11, SRSF3, SRSF7, STAU1, STAU2, STIP1, SYNCRIP, TAF15, TAF2, TAGLN2, TBC1D10B, TBCA, TCOF1, TCP1, TFAM, TFG, TFRC, THRAP3, TJP1, TKT, TMOD3, TMPO, TMSB10, TMSB4X, TOP1, TPI1, TPM1, TPM4, TRA2B, TRIM21, TRIM28, TRPS1, TSLIG3A, TSR1, TUBA1A, TUBA4B, TUBB, TUBB2A, TUBB2B, TUBB3, TUBB4A, TUBB4B, TUFM, UACA, UBA1, UBA52, UBAP2L, UBE2NL, UBTF, UCHL1, UPF1, UQCRC2, USP10, VCL, VCP, XRCC5, XRCC6, YBX1, YBX3, YTHDF1, YTHDF2, YWHAB, YWHAE, YWHAH, YWHAZ, ZCCHC17, ZNF593

Column: 41467_2021_22648_MOESM4_ESM.xlsx-BCL2vsIgG_T47D-gene
Caption: in a human-induced pluripotent stem cell (iPSC)-derived neuronal cell line (glutamatergic patterned induced neurons [GPiNs]**2**)  Supplementary Data 2
Genes (514): AARS1, ABCF1, ACAT1, ACTA1, ACTB, ACTBL2, ACTN1, ACTN4, ADIRF, AGR2, AGTPBP1, AHCY, AHNAK, ALDH18A1, ALDOA, ALYREF, ANXA1, ANXA2, ANXA5, ANXA6, APC2, APPL1, APRT, ARF3, ARGLU1, ARHGDIA, ATAD3A, ATAD3B, ATIC, ATP1A1, ATP1A2, ATP5F1A, ATP5F1B, ATP5F1C, ATP5PB, ATP5PO, ATXN2, ATXN2L, BANF1, BASP1, BAX, BCL2, BCLAF1, C11orf98, C1QBP, C1orf35, CALR, CAMKV, CAPRIN1, CAPZA1, CAPZB, CASC3, CAVIN1, CCT2, CCT3, CCT4, CCT5, CCT6A, CCT7, CCT8, CDV3, CFL1, CGN, CGNL1, CIRBP, CKAP4, CKB, CLIC1, CLTC, COL11A1, CORO1B, CRIP2, CRYAB, CSE1L, CT45A6, CTNNA1, CTNND1, CTSD, DARS1, DBN1, DCX, DDX1, DDX17, DDX21, DDX3X, DDX41, DDX5, DDX6, DECR1, DHX15, DHX30, DHX9, DPYSL2, DYNLL1, ECH1, EEF1A1, EEF1A2, EEF1B2, EEF1D, EEF1G, EEF2, EFHD2, EIF2S1, EIF2S3, EIF3I, EIF4A1, EIF4A3, EIF4G1, EIF5A, EIF6, ELAVL1, ELAVL3, ELAVL4, EMD, ENO1, EPB41, EPB41L3, EPB41L5, EPRS1, ETFA, EWSR1, FAM120A, FAM120C, FARP1, FASN, FAU, FKBP4, FLII, FLNA, FMR1, FTSJ3, FUBP1, FUBP3, FUS, FXR1, FXR2, G3BP1, G3BP2, GANAB, GAP43, GAPDH, GDI1, GLUD1, GMPS, GNL3, GRN, GSTM3, GSTP1, H1-0, H1-10, H1-3, H1-5, H2AC20, H2BC21, H3-3A, H4C1, HADHA, HADHB, HDGF, HELZ, HMGA1, HMGA2, HMGB1, HNRNPA0, HNRNPA1, HNRNPA2B1, HNRNPA3, HNRNPC, HNRNPD, HNRNPDL, HNRNPF, HNRNPH1, HNRNPH3, HNRNPK, HNRNPL, HNRNPM, HNRNPR, HNRNPU, HNRNPUL1, HSD17B10, HSP90AA1, HSP90AB1, HSP90B1, HSPA1B, HSPA4, HSPA5, HSPA8, HSPA9, HSPB1, HSPD1, HYOU1, IDH1, IDH2, IGF2BP1, IGF2BP2, IGF2BP3, ILF2, ILF3, IMMT, IMPDH2, INA, JPT1, JUP, KHDRBS1, KHSRP, KPNA2, KPNB1, KTN1, LARP1, LASP1, LDHA, LDHB, LIN28A, LLPH, LMNA, LRPPRC, LRRC59, LRRFIP2, LSM12, LUC7L, LUC7L2, LUZP1, LYAR, MAGEA4, MAGED2, MAP1B, MAP2, MAP4, MAP6, MAP7, MAPRE1, MARCKS, MARCKSL1, MATR3, MCRIP1, MCRIP2, MDH2, MGP, MOV10, MPRIP, MRPL9, MTAP, MTDH, MTHFD1, MTPN, MYH10, MYH14, MYH9, MYL12B, MYL6, MYL6B, MYL9, MYO18A, MYO1C, MYO1D, NACC1, NAP1L1, NAP1L4, NASP, NAT10, NCBP1, NEFL, NEFM, NES, NHERF1, NKAP, NKAPD1, NME2, NOL12, NONO, NOP16, NPM1, NUCLEOLIN, NUFIP2, P4HB, PA2G4, PABPC1, PABPC4, PABPN1, PAIP1, PAK2, PARK7, PARP1, PAWR, PCBP1, PCBP2, PDHB, PDIA3, PDIA4, PDIA6, PDLIM7, PFKP, PFN1, PFN2, PGAM5, PGK1, PHB1, PHB2, PHF6, PHGDH, PIP4K2C, PKM, PLCD3, PLIN3, POLDIP3, PPA1, PPIA, PPM1G, PPP1R12A, PPP1R18, PPP1R9B, PRDX1, PRDX2, PRDX6, PRKCSH, PRP4K, PRPF19, PRPH, PRRC2A, PRRC2C, PRSS1, PSMC5, PSMC6, PSPC1, PTBP1, PUF60, PUM1, PURA, PYGB, RAB14, RAB1B, RAB7A, RACK1, RAD23B, RAI14, RAN, RBBP6, RBM10, RBM14, RBM39, RBMS1, RBMX, RCC2, RP9, RPL10, RPL10A, RPL11, RPL12, RPL13, RPL13A, RPL14, RPL15, RPL17, RPL18, RPL18A, RPL19, RPL21, RPL22, RPL22L1, RPL23, RPL23A, RPL24, RPL26, RPL27, RPL27A, RPL28, RPL3, RPL31, RPL32, RPL35, RPL35A, RPL36, RPL38, RPL4, RPL5, RPL6, RPL7, RPL7A, RPL8, RPL9, RPLP0, RPLP1, RPLP2, RPN2, RPS10, RPS11, RPS13, RPS14, RPS15, RPS15A, RPS16, RPS17, RPS18, RPS19, RPS2, RPS20, RPS23, RPS24, RPS25, RPS26, RPS27, RPS28, RPS3, RPS3A, RPS4X, RPS5, RPS6, RPS7, RPS8, RPS9, RPSA, RRBP1, RTCB, RTN4, RTRAF, RUVBL1, S100A6, SEPTIN2, SEPTIN7, SERBP1, SERPINH1, SET, SF3B1, SF3B2, SF3B3, SFPQ, SLC25A6, SLIRP, SLX9, SNCG, SNRPA, SON, SPECC1L, SPTAN1, SPTBN1, SQOR, SRGAP1, SRP14, SRRM1, SRRM2, SRRT, SRSF1, SRSF11, SRSF3, SRSF7, SRSF9, STAU1, STAU2, STIP1, STRAP, SYNCRIP, TAF15, TAF2, TAGLN2, TBCA, TCOF1, TCP1, TFAM, TFG, TFRC, THRAP3, TJP1, TKT, TLN1, TMOD3, TMPO, TMSB10, TMSB4X, TNRC6B, TOP1, TPI1, TPM1, TPM4, TRA2B, TRIM21, TRIM28, TRPS1, TSLIG3A, TSR1, TUBA1A, TUBA4B, TUBB, TUBB2B, TUBB3, TUBB4A, TUBB4B, TUFM, UACA, UBA1, UBA52, UBAP2L, UBE2NL, UBTF, UCHL1, UPF1, UQCRC1, UQCRC2, USP10, VCL, VCP, WARS1, WDR11, XRCC5, XRCC6, YBX1, YBX3, YTHDF1, YTHDF2, YWHAB, YWHAE, YWHAH, YWHAZ, ZCCHC17, ZNF593

Column: 41467_2021_22648_MOESM4_ESM.xlsx-BCL2_G401vsA375-gene
Caption: in a human-induced pluripotent stem cell (iPSC)-derived neuronal cell line (glutamatergic patterned induced neurons [GPiNs]**2**)  Supplementary Data 2
Genes (429): ABCF1, ACAT1, ACTA1, ACTB, ACTBL2, ACTN1, ACTN4, ADIRF, AGR2, AGTPBP1, AHNAK, AKAP8, ALDOA, ALYREF, ANXA1, ANXA2, APC2, APPL1, ARF3, ARGLU1, ATAD3A, ATAD3B, ATP1A1, ATP5F1A, ATP5F1B, ATP5PB, ATP5PO, ATXN2, ATXN2L, BANF1, BASP1, BAX, BBC3, BCL2, BCLAF1, C11orf98, C1QBP, C1orf35, CALR, CAMKV, CAPRIN1, CAPZA1, CAPZB, CASC3, CCT2, CCT3, CCT4, CCT5, CCT6A, CCT8, CFL1, CGN, CGNL1, CKAP4, CLIC1, CLTC, COL11A1, CORO1B, CRIP2, CRYAB, CSPG4, CT45A6, CTNND1, CTSD, DBN1, DCX, DDX1, DDX17, DDX21, DDX3X, DDX41, DDX5, DDX6, DHX15, DHX30, DHX9, DPYSL2, DYNLL1, EDIL3, EEF1A1, EEF1B2, EEF1D, EEF1G, EEF2, EFHD2, EIF2S1, EIF3I, EIF4A1, EIF4A3, EIF4G1, ELAVL1, ELAVL3, ELAVL4, EMD, ENO1, EPB41, EPB41L3, EPB41L5, EPRS1, EWSR1, FAM120A, FAM120C, FARP1, FASN, FAU, FKBP4, FLII, FLNA, FMR1, FTSJ3, FUBP1, FUBP3, FUS, FXR1, FXR2, G3BP1, G3BP2, GANAB, GAP43, GAPDH, GJA1, GNL3, GRN, GSTP1, H1-0, H1-10, H1-3, H1-5, H2AC20, H2BC21, H4C1, HADHA, HADHB, HDGF, HELZ, HMGA2, HMGB1, HNRNPA0, HNRNPA1, HNRNPA2B1, HNRNPA3, HNRNPC, HNRNPD, HNRNPDL, HNRNPF, HNRNPH1, HNRNPH3, HNRNPK, HNRNPL, HNRNPM, HNRNPR, HNRNPU, HNRNPUL1, HSD17B10, HSP90AA1, HSP90AB1, HSP90B1, HSPA1B, HSPA5, HSPA8, HSPA9, HSPB1, HSPD1, IDH2, IFI16, IGF2BP1, IGF2BP2, IGF2BP3, ILF2, ILF3, IMMT, IMPDH2, INA, JPT1, JUP, KHDRBS1, KHSRP, KPNA2, LARP1, LASP1, LDHB, LIN28A, LMNA, LRPPRC, LRRC59, LRRFIP2, LSM12, LUC7L2, LUZP1, LYAR, MAGEA4, MAP1B, MAP2, MAP6, MAPRE1, MARCKSL1, MATR3, MCRIP1, MCRIP2, MGP, MOV10, MPRIP, MTAP, MTDH, MYH10, MYH14, MYH9, MYL12B, MYL6, MYL6B, MYL9, MYO18A, MYO1C, MYO1D, NACC1, NAP1L1, NCBP1, NEFL, NEFM, NES, NKAP, NKAPD1, NOL12, NONO, NPM1, NUCLEOLIN, NUFIP2, P4HB, PA2G4, PABPC1, PABPC4, PABPN1, PAGE5, PAIP1, PARP1, PAWR, PCBP2, PDIA3, PDIA4, PDIA6, PDLIM7, PFN1, PGAM5, PGK1, PHB2, PHF6, PHGDH, PIP4K2C, PKM, PLCD3, POLDIP3, PPIA, PPM1G, PPP1R12A, PPP1R18, PPP1R9B, PRDX1, PRDX6, PRKCSH, PRP4K, PRPF19, PRPH, PRRC2A, PRRC2C, PRSS1, PSPC1, PTBP1, PUF60, PUM1, PURA, PYGB, RAB7A, RACK1, RAI14, RAN, RBM10, RBM14, RBM39, RBMS1, RBMX, RCC2, RP9, RPL10, RPL10A, RPL11, RPL12, RPL13, RPL13A, RPL14, RPL15, RPL17, RPL18, RPL18A, RPL19, RPL21, RPL22, RPL23, RPL23A, RPL24, RPL26, RPL27, RPL27A, RPL28, RPL3, RPL31, RPL32, RPL35, RPL35A, RPL36, RPL38, RPL4, RPL5, RPL6, RPL7, RPL7A, RPL8, RPL9, RPLP0, RPLP1, RPLP2, RPN2, RPS10, RPS11, RPS13, RPS14, RPS15, RPS15A, RPS16, RPS17, RPS18, RPS19, RPS2, RPS20, RPS23, RPS24, RPS25, RPS26, RPS27, RPS28, RPS3, RPS3A, RPS4X, RPS5, RPS6, RPS7, RPS8, RPS9, RPSA, RRBP1, RTCB, RTRAF, SEPTIN2, SERBP1, SERPINH1, SET, SF3B1, SF3B2, SF3B3, SFPQ, SLC25A6, SNRPA, SON, SORBS2, SPECC1L, SPTAN1, SPTBN1, SRGAP1, SRP14, SRRM1, SRRM2, SRRT, SRSF1, SRSF3, SRSF7, SRSF9, STAU1, STAU2, STIP1, STRAP, SVIL, SYNCRIP, TAF15, TAF2, TAGLN2, TCOF1, TFAM, TFG, TFRC, THRAP3, TJP1, TKT, TLN1, TMOD3, TMPO, TNRC6B, TOP1, TPI1, TPM1, TPM4, TRA2B, TRIM21, TRIM28, TRPS1, TSLIG3A, TSR1, TUBA1A, TUBB, TUBB2B, TUBB3, TUBB4A, TUFM, UACA, UBA1, UBAP2L, UBTF, UPF1, USP10, VCP, WARS1, WDR11, XRCC6, YBX1, YBX3, YTHDF1, YTHDF2, YWHAE, YWHAZ, ZCCHC17, ZNF593

Column: 41467_2021_22648_MOESM4_ESM.xlsx-BCL2_G401vsT47D-gene
Caption: in a human-induced pluripotent stem cell (iPSC)-derived neuronal cell line (glutamatergic patterned induced neurons [GPiNs]**2**)  Supplementary Data 2
Genes (431): ABCF1, ACAT1, ACTA1, ACTB, ACTBL2, ACTN1, ACTN4, ADIRF, AGR2, AGTPBP1, AHNAK, AKAP8, ALDOA, ALYREF, ANXA1, ANXA2, ANXA6, APC2, APPL1, ARF3, ARGLU1, ATAD3A, ATAD3B, ATP1A1, ATP5F1A, ATP5F1B, ATP5PB, ATP5PO, ATXN2, ATXN2L, BANF1, BASP1, BAX, BBC3, BCL2, BCLAF1, C11orf98, C1QBP, C1orf35, CALR, CAMKV, CAPRIN1, CAPZA1, CAPZB, CASC3, CCT2, CCT3, CCT4, CCT5, CCT6A, CCT8, CFL1, CGN, CGNL1, CKAP4, CLIC1, CLTC, COL11A1, CORO1B, CRIP2, CRYAB, CT45A6, CTNNA1, CTNND1, CTSD, DBN1, DCX, DDX1, DDX17, DDX21, DDX3X, DDX41, DDX5, DDX6, DHX15, DHX30, DHX9, DPYSL2, DYNLL1, EEF1A1, EEF1B2, EEF1D, EEF1G, EEF2, EFHD2, EIF2S1, EIF3I, EIF4A1, EIF4A3, EIF4G1, ELAVL1, ELAVL3, ELAVL4, EMD, ENO1, EPB41, EPB41L3, EPB41L5, EPRS1, EWSR1, FAM120A, FAM120C, FARP1, FASN, FAU, FKBP4, FLII, FLNA, FMR1, FTSJ3, FUBP1, FUBP3, FUS, FXR1, FXR2, G3BP1, G3BP2, GANAB, GAP43, GAPDH, GJA1, GNL3, GRN, GSTP1, H1-0, H1-10, H1-3, H1-5, H2AC20, H2BC21, H4C1, HADHA, HADHB, HDGF, HELZ, HMGA2, HMGB1, HNRNPA0, HNRNPA1, HNRNPA2B1, HNRNPA3, HNRNPC, HNRNPD, HNRNPDL, HNRNPF, HNRNPH1, HNRNPH3, HNRNPK, HNRNPL, HNRNPM, HNRNPR, HNRNPU, HNRNPUL1, HSD17B10, HSP90AA1, HSP90AB1, HSP90B1, HSPA1B, HSPA5, HSPA8, HSPA9, HSPB1, HSPD1, IDH2, IGF2BP1, IGF2BP2, IGF2BP3, ILF2, ILF3, IMMT, IMPDH2, INA, JPT1, JUP, KHDRBS1, KHSRP, KPNA2, LARP1, LASP1, LDHB, LIN28A, LMNA, LRPPRC, LRRC59, LRRFIP2, LSM12, LUC7L2, LUZP1, LYAR, MAGEA4, MAP1B, MAP2, MAP6, MAPRE1, MARCKSL1, MATR3, MCRIP1, MCRIP2, MGP, MOV10, MPRIP, MRPL9, MTAP, MTDH, MYH10, MYH14, MYH9, MYL12B, MYL6, MYL6B, MYL9, MYO18A, MYO1C, MYO1D, NACC1, NAP1L1, NCBP1, NEFL, NEFM, NES, NHERF1, NKAP, NKAPD1, NOL12, NONO, NPM1, NUCLEOLIN, NUFIP2, P4HB, PA2G4, PABPC1, PABPC4, PABPN1, PAIP1, PAK2, PARP1, PAWR, PCBP2, PDIA3, PDIA4, PDIA6, PDLIM7, PFN1, PGAM5, PGK1, PHB2, PHF6, PHGDH, PIP4K2C, PKM, PLCD3, POLDIP3, PPIA, PPM1G, PPP1R12A, PPP1R18, PPP1R9B, PRDX1, PRDX6, PRKCSH, PRP4K, PRPF19, PRPH, PRRC2A, PRRC2C, PRSS1, PSPC1, PTBP1, PUF60, PUM1, PURA, PYGB, RAB7A, RACK1, RAI14, RAN, RBM10, RBM14, RBM39, RBMS1, RBMX, RCC2, RP9, RPL10, RPL10A, RPL11, RPL12, RPL13, RPL13A, RPL14, RPL15, RPL17, RPL18, RPL18A, RPL19, RPL21, RPL22, RPL23, RPL23A, RPL24, RPL26, RPL27, RPL27A, RPL28, RPL3, RPL31, RPL32, RPL35, RPL35A, RPL36, RPL38, RPL4, RPL5, RPL6, RPL7, RPL7A, RPL8, RPL9, RPLP0, RPLP1, RPLP2, RPN2, RPS10, RPS11, RPS13, RPS14, RPS15, RPS15A, RPS16, RPS17, RPS18, RPS19, RPS2, RPS20, RPS23, RPS24, RPS25, RPS26, RPS27, RPS28, RPS3, RPS3A, RPS4X, RPS5, RPS6, RPS7, RPS8, RPS9, RPSA, RRBP1, RTCB, RTRAF, SEPTIN2, SERBP1, SERPINH1, SET, SF3B1, SF3B2, SF3B3, SFPQ, SLC25A6, SLX9, SNRPA, SON, SORBS2, SPECC1L, SPTAN1, SPTBN1, SRGAP1, SRP14, SRRM1, SRRM2, SRRT, SRSF1, SRSF3, SRSF7, SRSF9, STAU1, STAU2, STIP1, STRAP, SVIL, SYNCRIP, TAF15, TAF2, TAGLN2, TCOF1, TFAM, TFG, TFRC, THRAP3, TJP1, TKT, TLN1, TMOD3, TMPO, TNRC6B, TOP1, TPI1, TPM1, TPM4, TRA2B, TRIM21, TRIM28, TRPS1, TSLIG3A, TSR1, TUBA1A, TUBB, TUBB2B, TUBB3, TUBB4A, TUFM, UACA, UBA1, UBAP2L, UBTF, UPF1, USP10, VCP, WARS1, WDR11, XRCC6, YBX1, YBX3, YTHDF1, YTHDF2, YWHAE, YWHAZ, ZCCHC17, ZNF593
